Paper: PMC4504763
Source: Rummagene, which extracts columns of genes from supplementary tables. Genes are given as human symbols even where the study used another organism, and not in the table's order.

Column: v1.xml-Table_1-Transcript
Genes (6): CAT, RPLP0, SIRT1, NRF1, TFAM, SOD2
